Paper: PMC4633920
Gene lists read by software from the paper's tables and supplementary files (Rummagene). Names were converted to human gene symbols, whatever the organism studied; row order is not kept.

Column: main.nxml--Gene_name
Caption: peptide (the so-called “one-hit wonders”) were included in the protein list of Transferrin-bound proteins (**Table 2**)  List of proteins found to be differentially expressed at statistically significant levels (p ≤ 0.05, fold change ≥ 2) when comparing Transferrin-associated proteins in normal control (n = 10) to stage IV breast cancer (n = 10) patient serum samples (Discovery sample set). Included in the table is the gene symbol count, c, protein identification, peptide confidence score (Mascot), p-value, fold-change and highest/lowest mean changeFGGFGAFGBFN1APCSSERPINC1C1QAC4AC1QBC3CFHITIH1ITIH4TTRF2LBPSERPINF2HBA1ITIH2CPAPOA1
Genes (21): SERPINC1, F2, SERPINF2, FGG, FN1, C1QB, LBP, TTR, C4A, APCS, ITIH1, ITIH4, HBA1, ITIH2, CP, C3, FGA, APOA1, C1QA, CFH, FGB
